Paper: PMC4549362
Source: Rummagene, which extracts columns of genes from supplementary tables. Genes are given as human symbols even where the study used another organism, and not in the table's order.

Column: oncoscience-02-646.nxml--Abnormality
Caption: of these patients had more than one mutation. The most common molecular aberrations were TP5**3**  Common AbnormalitiesTP53MYCMCL1CDKN2ANKX2-1KRASMDM4BCL2L2RB1FBXW7
Genes (10): BCL2L2, CDKN2A, FBXW7, KRAS, MCL1, MDM4, MYC, NKX2-1, RB1, TP53
